Paper: PMC7988118
Source: Rummagene, which extracts columns of genes from supplementary tables. Genes are given as human symbols even where the study used another organism, and not in the table's order.

Column: Table_1.docx-0-Antibody
Caption: -CD107a, and CD69, were used to analyze activation of NK and T lymphocytes (see **Supplementary Table 1**)  Antibodies and fluorophores used on this study for flow cytometry  Click here for additional data file
Genes (9): CD19 CD4 CD69 CD80 CD8A KLRK1 LAMP1 NCAM1 PTPRC
